Paper: PMC3868521
Gene lists read by software from the paper's tables and supplementary files (Rummagene). Names were converted to human gene symbols, whatever the organism studied; row order is not kept.

Column: ppat.1003779.s013.txt--Host_Regulators
Caption: murine genes and 93% (8,138) of Toxoplasma genes (RPKM>1 in at least 1 sample) (**Table S1**)  Expression values for all Toxoplasma and mouse genes. FPKM values for Toxoplasma and mouse genes for each of the samples infected with one of the 29 different Toxoplasma strains are indicated. Also the position of each gene in each of the co-regulated Toxoplasma or mouse gene expression clusters is indicated. Potential Toxoplasma or host gene expression regulators are also indicated.(TXT)  Click here for additional data file
Genes (133): ABHD16A ADAR AFF1 AHR ARID1A ARID2 ARID5A ARID5B ATF3 ATF4 BATF BATF2 BBX BCL10 BCL3 BMI1 BTG2 CBX4 CEBPB CEBPD CEBPZ CITED2 CREB3 DAXX DNMT1 DNMT3A DR1 E2F5 E2F8 EGR1 EGR2 ELF1 ELK3 ETS2 ETV3 ETV6 FOS FUS G3BP2 HAT1 HCLS1 HDAC1 HHEX HIF1A HMGN3 ID2 IFI35 IFRD1 IRF1 IRF2 IRF4 IRF5 IRF7 IRF8 ISG20 JARID2 JUN JUNB KAT2B KLF10 KLF3 KLF4 KLF6 KLF7 LHX2 LIMD1 LITAF LMO4 LZTFL1 MAFF MAFK MBNL1 MDFIC MED21 MTF2 MXI1 MYBBP1A NAB2 NFAT5 NFE2L2 NFIX NFKB1 NFKB2 NFKBIZ NMI NR3C1 NR4A1 PA2G4 PLAGL2 PML PNRC1 PNRC2 PUM2 RB1 RBL1 REL RELB RFX5 RNF114 RUNX1 SAP30 SERTAD1 SERTAD2 SKIL SMYD2 SOCS1 SOCS3 SOCS6 SOX4 SP1 SP100 STAT1 STAT2 STAT4 STAT5A SUZ12 TCF12 TCF4 TFEC TGIF1 TIMELESS TOX4 TRIM13 TRIM21 TRIM25 TRIM34 TSC22D1 XBP1 ZC3H12A ZC3H12C ZEB2 ZFP36 ZFP36L1
